Paper: PMC9633647
Source: Rummagene, which extracts columns of genes from supplementary tables. Genes are given as human symbols even where the study used another organism, and not in the table's order.

Column: 41598_2022_23149_MOESM6_ESM.xlsx-Sheet2-Adipogenesis
Caption: GSEA analysis was performed using all 790,**3**  Supplementary Table 3
Genes (69): ASIP, BMP1, BMP4, BSCL2, CDKN1A, CEBPB, CEBPD, CFD, CISD1, CREB1, CYP26B1, DLK1, EGR2, EPAS1, FAS, FOXO1, FZD1, GADD45A, GADD45B, GATA2, GATA4, HIF1A, HMGA1, IL6ST, IRS1, KLF5, KLF7, LIF, LIPE, LMNA, LPIN1, LPIN2, LPIN3, MEF2D, MIF, MIXL1, NAMPT, NCOA2, NCOR2, NR2F1, NR3C1, NRIP1, OSM, PCK2, PLIN1, PLIN2, PPARD, PRLR, PTGIS, RARA, RB1, RBL1, RBL2, RORA, RXRA, RXRG, SERPINE1, SFRP4, SMAD3, SOCS1, SP1, STAT3, STAT5A, STAT5B, STAT6, TNF, TWIST1, WNT10B, ZMPSTE24

Column: 41598_2022_23149_MOESM6_ESM.xlsx-Sheet2-Synaptic_vesicle_pathway
Caption: GSEA analysis was performed using all 790,**3**  Supplementary Table 3
Genes (29): AP2A1, AP2B1, AP2M1, CACNA1A, CLTC, CLTCL1, CPLX1, CPLX3, DNM1, DNM2, DNM3, NAPA, RIMS1, SLC17A7, SLC17A8, SLC18A2, SLC38A1, SLC6A4, STX1A, STX1B, STX2, STX3, STXBP1, SYN1, SYN2, SYN3, SYP, UNC13A, UNC13B

Column: 41598_2022_23149_MOESM6_ESM.xlsx-Sheet2-Retinoblastoma_gene_in_cancer
Caption: GSEA analysis was performed using all 790,**3**  Supplementary Table 3
Genes (46): CCDC6, CCND1, CDC25A, CDC25B, CDC7, CDK1, CDKN1A, CDKN1B, CDT1, DHFR, E2F2, E2F3, FAF1, HDAC1, HLTF, HMGB1, HMGB2, MCM4, MCM6, MYC, PCNA, POLE, POLE2, PRIM1, PRMT2, RABIF, RB1, RBBP4, RBBP7, RBP1, RFC4, RPA1, RPA2, RRM2, SAP30, SKP2, SMC2, SMC3, SUV39H1, TFDP1, TFDP2, TOP2A, TP53, TYMS, WEE1, ZNF655
